Paper: PMC6842157
Source: Rummagene, which extracts columns of genes from supplementary tables. Genes are given as human symbols even where the study used another organism, and not in the table's order.

Column: 40478_2019_Article_828.nxml--pg_μg_total_protein
Caption: environment, the MSD platform was used to measure the levels of IFNγ, IL1β, IL2, IL**4**  Comparison of levels of inflammation-related proteins measured by V-PLEX Meso Scale Discovery Multiplex AssaysIFNγIL1βIL10IL12p70IL13IL2IL4IL6IL8TNFαGM-CSFIL1αIL12/IL23p40IL15IL16IL17AIL5IL7TNFβVEGF
Genes (12): IL17A, VEGFA, IL4, IL2, IL13, IL5, CXCL8, IL10, IL7, IL6, IL16, IL15
